Paper: PMC7504260
Gene lists read by software from the paper's tables and supplementary files (Rummagene). Names were converted to human gene symbols, whatever the organism studied; row order is not kept.

Column: ijms-21-06434.nxml--Gene
Caption: β3 (TGFβ3), filamin C (FLNC), tight junction protein 1 (TJP1), and cadherin 2 (CDH2) (**Table 2**)  Genetic involved in ACJUPDSPPKP2DSG2DSC2RYR2TGFB3TMEM43DESPLNTTNLMNAMYH7MYL3MYBPC3LDB3SCN5ACTNNA3CDH2TJP1FLNC
Genes (21): PLN, DES, LDB3, MYH7, TTN, DSP, TGFB3, TJP1, JUP, TMEM43, LMNA, DSC2, CTNNA3, MYBPC3, FLNC, CDH2, SCN5A, RYR2, PKP2, DSG2, MYL3
